Gene lists read by software from the paper's tables and supplementary files (Rummagene). Names were converted to human gene symbols, whatever the organism studied; row order is not kept.

Genes (53): ASGR1, BTNL3, BTNL8, C19orf33, C3orf18, CAPN12, CCR6, CRIP2, DDX60, DET1, EIF4B, GSDMB, H2AJ, HELZ2, HERC5, HERC6, HES4, HLA-DQA1, HNRNPAB, IFI44, IFI6, IFIT1, IFIT2, IFIT3, IFITM1, LFNG, LRRC47, LSS, LY6E, MRM2, MRPS27, MS4A3, NEBL, OAS1, OAS2, OASL, PARP9, PPP2R2B, PTPRN, RABIF, RASSF1, RIGI, RSAD2, SERPING1, SLC26A8, SLC38A1, SNN, TOR1B, TRPM4, TSR2, UBE2C, ZFP90, ZNF589
Column: pone.0181100.s009.docx-0-Symbol
Caption: period there were several probes that reached genome-wide significant differences by treatment (S1 and **S2**)  Expression probes differentially expressed by treatment during rasburicase administration.(DOCX)  Click here for additional data file

Genes (16): C17orf58, CBS, CFD, EFCAB14, FABP5, FAM161A, HEMGN, METTL25B, MSRB3, NPL, OR2W3, PAGR1, RNF182, RRAS2, ST13, ST8SIA1
Column: pone.0181100.s008.docx-0-Symbol
Caption: a 24-hr period there were several probes that reached genome-wide significant differences by treatment (**S1**)  Expression probes differentially expressed by treatment during uric acid administration.(DOCX)  Click here for additional data file

Paper: PMC5546625
